Paper: PMC8389233
Source: Rummagene, which extracts columns of genes from supplementary tables. Genes are given as human symbols even where the study used another organism, and not in the table's order.

Column: bioengineering-08-00116.nxml--Unnamed_1
Caption: from pECM and six families from hECM were identified on the coated syn-TG scaffolds (**Table 1**)  The proteins and functional pathways identified by the protein interaction analyses in pECM and pECM-coated syn-TG and hECM and hECM-coated syn-TGECM–Receptor InteractionLAMA5√COL1A1LAMA3
Genes (21): TIMP3, COL4A3, COL5A2, COL3A1, COL4A1, NPTN, LAMB1, COL4A2, LAMC1, LAMB2, COL1A2, COL6A3, CHIA, COL2A1, COL5A1, LAMA5, FBN1, LAMB3, SLPI, NPNT, LAMC2
